Paper: PMC2799629
Source: Rummagene, which extracts columns of genes from supplementary tables. Genes are given as human symbols even where the study used another organism, and not in the table's order.

Column: 403_2009_Article_989.nxml--Unnamed_0
Caption: was expressed in the intermediate layers and in some parts of the periderm (Table **2**)  Immunohistochemical staining of cytokeratins, involucrin (INV) and SKALP in fetal and adult epidermis13–14 weeksBasalK10K14K16K17INVSKALP
Genes (5): KRT10, KRT14, KRT16, KRT17, PI3
